Source: Rummagene, which extracts columns of genes from supplementary tables. Genes are given as human symbols even where the study used another organism, and not in the table's order.

Genes (11): PROM1 CD24 ABCG2 MDM2 FASN TP53 CD44 SYK HMGA2 EPCAM MYCN
Column: BBI-9-2015-089-s001.xls-All_Data-Gene_Symbol
Caption: Supplementary File. This EXCEL file indicates the list of gene targets determined by comprehensive analysis of miRNA–mRNA networks. The worksheets provide the interaction between the miRNAs and mRNAs as scores ranging from 1 to 4 based on their sequence-based interaction. The databases Microcosm, DIANALAB, miRBase v 18, REFSEQ database, and RNA hybrid were used to predict the posttranscriptional regulators (miRNAs) of the select panel of genes ([Group 1: oncogenes (HMGA2, MYCN, SYK, FASN); Group 2: cancer stem cell markers (TACSTD1, ABCG2, CD133, CD44, CD24) and Group 3: cell cycle regulatory proteins (p53 and MDM2]). Further, the work sheet provides the summary of the predicted miRNAs interception with miRNA profiling of retinoblastoma serum samples reported earlier

Paper: PMC4429751
